Paper: PMC2789067
Gene lists read by software from the paper's tables and supplementary files (Rummagene). Names were converted to human gene symbols, whatever the organism studied; row order is not kept.

Column: 1743-422X-6-210.nxml--Unnamed_0
Caption: gBCLS genotypes (types 1 to 5) were detected. The genotype gBCLS-1 was detected in 1**3**  LNA-based detection of HCMV genotypic variants of glycoprotein B and UL33 GPCRSpecimen numberS1§S2S3S4S5S6S7S8S9S10S11S12S13S14S15S16S17S18S19S20S21S22S23S24S25S26S27S28C1C2C3C4C5
Genes (20): C5 RPS16 RPS15 RPS21 C4A C2 RPS27 RPS18 RPS23 RPS19 RPS25 RPS5 PSMD1 RPS17 RPS24 RPS26 C3 RPS28 RPS20 RPS13
